Paper: PMC11769819
Source: Rummagene, which extracts columns of genes from supplementary tables. Genes are given as human symbols even where the study used another organism, and not in the table's order.

Column: Table1.xlsx-FRGs-Gene
Genes (352): MTF1 PHKG2 IL6 TF AIFM2 OTUB1 CHMP6 HRAS CS KDM3B BRD4 CXCL2 MTDH MYB MAPK1 PEX2 HSD17B11 OSBPL9 CYBB AURKA STK11 NR1D2 NR4A1 PEX3 FLT3 EPAS1 CHMP5 STAT3 PRKAA1 SLC3A2 ACSF2 ATG5 IFNG ULK1 EIF2S1 NRAS DRD5 NFE2L2 RGS4 DCAF7 PPARA ATG13 PML SCP2 SMAD7 WWTR1 AQP5 AQP3 TFAP2C TGFB1 TRIB3 SUV39H1 CDH1 LCE2C TFRC JDP2 BRDT EGLN2 HNF4A PLA2G6 VLDLR BECN1 EIF2AK4 RIPK1 DUOX2 CAPG AEBP2 NQO1 DECR1 RPTOR SLC40A1 MTCH1 AMN ABHD12 LURAP1L BRD2 AKR1C3 MIOX BMAL1 GDF15 PIR SLC1A4 XBP1 HIF1A SQSTM1 USP7 SLC25A28 BRPF1 FAR1 LAMP2 HERPUD1 HMOX1 PANX2 GOT1 DRD4 GPX2 VDAC2 CD44 NNMT HSF1 PTGS2 SREBF2 SIRT3 UBC MDM4 KLHL24 HCAR1 FTH1 PRDX1 IDH1 GABPB1 CARS1 BNIP3 SLC2A12 DAZAP1 AHCY NEDD4L TFAM MT1G SELENOS BACH1 SRXN1 STMN1 ACADSB BID SLC16A1 GPX4 ULK2 CAV1 AGPAT3 SAT1 P4HB ATP6V1G2 ARF6 ZEB1 ALDH3A2 NR1D1 CD82 FBXW7 TP53 LYRM1 AR TMBIM4 TGFBR1 GPAT4 OXSR1 IDH2 AQP8 CEBPG CDKN2A MTOR PROM2 SCD PEX6 AKR1C1 LPCAT3 CYB5R1 GCH1 ABCC1 AKR1C2 SLC7A11 GSK3B KRAS HSPB1 IL1B TTPA ACVR1B ISCU NCOA3 KEAP1 TP63 PANX1 ATG7 CP TXNIP NGB PARK7 CISD2 LONP1 ALOX12 MMD MAFG TSC1 NOX1 NT5DC2 NR5A2 FTL SETD1B ARRDC3 MT3 TIMM9 HMGB1 DPP4 CHP1 ATM SIRT1 YWHAE SLC2A3 TFR2 ATG3 MAP1LC3A FNDC5 MFN2 PEBP1 PRKCA DNAJB6 ATF4 PLIN4 CA9 PPP1R13L NEDD4 CTSB PRDX6 WIPI1 IL33 CDCA3 RELA ASNS TBK1 CISD1 PSAT1 FANCD2 SNX4 NCF2 SREBF1 POR CDKN1A CHAC1 MAPK9 FADS2 RB1 EGFR CGAS PEX12 ACO1 MAP3K11 SRC SLC2A1 PCK2 VDR ATG16L1 NFS1 ATG4D CYP4F8 ACOT1 LIG3 ATF2 NCOA4 LPIN1 ENPP2 ALB PIK3CA SLC11A2 ZFP69B SLC7A5 SLC2A14 PRKAA2 ZNF419 ATF3 BRD7 TXNRD1 MAPK3 ALOX12B TUBE1 TLR4 DUOX1 MMP13 DUSP1 MUC1 IREB2 ATP5MC3 HSPA5 SOCS1 SIAH2 BRD3 DDIT3 VEGFA FH SLC1A5 ALOX15 G6PD SLC2A6 EMC2 STING1 HDDC3 MAPK14 GPT2 PTEN AGPS ANGPTL7 GABARAPL2 MAPK8 TFAP2A TSC22D3 INTS2 GCLC ELAVL1 POM121L12 GABARAPL1 LRRFIP1 FADS1 SLC38A1 FTMT SELENOI ELOVL5 HAMP HBA1 DLD SLC2A8 SESN2 YY1AP1 HAVCR1 WIPI2 ZFP36 GLRX5 ALOX5 HILPDA TNFAIP3 JUN NOS2 ACSL4 GRIA3 RRM2 NOX4 SP1 SNCA ACSL3 NF2 ALOXE3 HELLS CDO1 STEAP3 FZD7 PEX10 ALOX15B FXN PHF21A RPL8 PGD ANO6 BAP1 PLIN2 DDIT4 MLLT1 SLC39A14 HIC1 GLS2 NOX3 BCAT2 MAP3K5 CBS NOX5

Column: Table1.xlsx-hypoxia_markers-Gene
Genes (200): IGFBP3 RRAGD SLC6A6 KDM3A SELENBP1 NDST1 ACKR3 CDKN1A PPP1R15A SERPINE1 GAPDHS DDIT3 SDC3 ETS1 CHST2 PPFIA4 GLRX BCAN TGFB3 GBE1 DUSP1 ALDOB SLC2A5 CCN1 CDKN1B PYGM EDN2 BTG1 TMEM45A MIF CASP6 LXN HS3ST1 CAV1 GPI SLC2A3 FOS DPYSL4 IER3 PHKG1 ADORA2B BHLHE40 NR3C1 PDK1 F3 INHA PLAC8 PDK3 MAFF IL6 ERRFI1 S100A4 CAVIN3 GPC1 NDST2 NEDD4L HMOX1 IGFBP1 AK4 PIM1 PGM2 IRS2 KLF7 CCN2 KLHL24 PGM1 NCAN RORA HAS1 NOCT PRDX5 MAP3K1 WSB1 TPBG VEGFA EFNA3 ENO3 SLC25A1 HOXB9 XPNPEP1 EXT1 ERO1A ANKZF1 HK2 TPST2 PCK1 LARGE1 PFKFB3 CCN5 ENO1 NFIL3 FBP1 AMPD3 LALBA EFNA1 PKLR KDELR3 LDHA ANGPTL4 STC2 CCNG2 GPC3 TGM2 CITED2 P4HA1 SIAH2 PKP1 FAM162A CAVIN1 GYS1 TPD52 CP TNFAIP3 PLIN2 PRKCA CXCR4 ISG20 IDS B4GALNT2 HDLBP SCARB1 HK1 LOX STBD1 SULT2B1 PAM FOSL2 BRS3 SLC37A4 MT2A SAP30 MXI1 KIF5A TES GAPDH HEXA ZNF292 UGP2 ANXA2 ZFP36 DDIT4 PLAUR CA12 CSRP2 TIPARP JMJD6 P4HA2 DCN KLF6 TGFBI SLC2A1 PDGFB PFKL COL5A1 PGK1 TPI1 ATF3 NAGK JUN VHL SDC4 NDRG1 SDC2 B3GALT6 GRHPR GAA MYH9 PNRC1 GCNT2 PGAM2 PFKP ENO2 ADM DTNA RBPJ ALDOC BNIP3L HACL2 VLDLR BCL2 GCK SRPX CHST3 LDHC BGN HSPA5 ATP7A GALK1 FOXO3 MT1E ALDOA PGF AKAP12 TKTL1 STC1 PPARGC1A EGFR GPC4 PPP1R3C CDKN1C

Column: Table1.xlsx-Signaling_pathway-ADORA2B
Genes (8): AKT2 SLC2A1 PGK1 JAG1 ANGPTL4 EPO CDH16 ACKR3

Column: Table1.xlsx-Signaling_pathway-AGR2
Genes (7): AKT3 TF PDK1 NOTCH3 ITGA2 SPTBN2 ACTN1

Column: Table1.xlsx-Signaling_pathway-ALDH1A3
Genes (7): TFRC SPRY2 FGFR3 NOTCH2 ARRB1 GBE1 ADAM12

Column: Table1.xlsx-Signaling_pathway-ALDH3A2
Genes (7): ARRB2 ADAM19 PFKL NOS1 APH1A HBEGF VEGFA

Column: Table1.xlsx-Signaling_pathway-ALDH5A1
Genes (7): HES1 ADAMTS6 ALDOA RBP4 PDE6B FLT1 ATF2

Column: Table1.xlsx-Signaling_pathway-ANK3
Genes (8): HSD11B1 ENO1 AKT3 ENO2 SIDT1 EGF ATF4 CCND1

Column: Table1.xlsx-Signaling_pathway-AQP3
Genes (8): SERPINE1 BDNF ALOX5AP FZD1 ETV4 NTF3 PGM1 GAPDH

Column: Table1.xlsx-Signaling_pathway-AREG
Genes (7): NDRG1 PSEN2 AMIGO2 BRAF GLRX PGK1 SCN10A

Column: Table1.xlsx-Signaling_pathway-ARHGAP29
Genes (8): CACNA1A PFKFB3 ANGPTL4 FZD7 TAS2R4 HK2 TEK DUSP6

Column: Table1.xlsx-Signaling_pathway-ATP8B1
Genes (8): DTNB ANKLE2 SCG5 EDN1 ALDOC LDHA CACNA1B DTX1

Column: Table1.xlsx-Signaling_pathway-BIRC3
Genes (8): CACNA1C NOS2 GPI BCL2 ETV5 HTR1D AP1S2 DLL1

Column: Table1.xlsx-Signaling_pathway-C1orf115
Genes (8): CACNA1D MAST3 CDKN1A FZD5 APBB2 ITGB2 NOS3 MXI1

Column: Table1.xlsx-Signaling_pathway-C1orf116
Genes (7): AKT2 ARFGAP1 MAML2 CDKN1B SLC2A1 SLC6A3 CACNA1E

Column: Table1.xlsx-Signaling_pathway-CAVIN2
Genes (6): NOTCH1 P4HA1 CACNA1F PPBP CLDN8 ARHGEF40

Column: Table1.xlsx-Signaling_pathway-CD9
Genes (6): CACNA1G G0S2 ADM TGM1 PSENEN BMAL1

Column: Table1.xlsx-Signaling_pathway-CDH1
Genes (6): PCDHB1 GABRA3 CACNA1H BHLHE40 P4HA2 WNT5A

Column: Table1.xlsx-Signaling_pathway-CEACAM6
Genes (6): THRB CUL1 IRF8 CACNA1I BMP1 ENO1

Column: Table1.xlsx-Signaling_pathway-CEBPD
Genes (6): BIRC3 PFKP YPEL1 WNT2 CACNA1S BMP2

Column: Table1.xlsx-Signaling_pathway-CFB
Genes (6): CACNA2D1 DTX4 AK4 BMPR2 RYR2 FGF9

Column: Table1.xlsx-Signaling_pathway-CFH
Genes (6): BPGM DCBLD2 GDNF SAP30 CACNA2D2 FAM162A

Column: Table1.xlsx-Signaling_pathway-CITED2
Genes (6): PFKFB3 C3orf52 CACNA2D3 CAMK1D INHBA PPARD

Column: Table1.xlsx-Signaling_pathway-CP
Genes (6): KAT2A VEGFA AMBN TFPI CALD1 CACNA2D4

Column: Table1.xlsx-Signaling_pathway-CXADR
Genes (6): CCN2 BNIP3L TSPAN1 CACNB1 LFNG HEYL

Column: Table1.xlsx-Signaling_pathway-CYB5A
Genes (6): SERPINA10 CACNB2 ADAM8 CD59 TPI1 SKP1

Column: Table1.xlsx-Signaling_pathway-CYP1B1
Genes (6): ERO1A RBX1 CDH11 SLPI CACNB3 ALOX12B

Column: Table1.xlsx-Signaling_pathway-DEFB1
Genes (6): CDH2 PRKG2 CACNB4 TCF7L2 CALCB KDM3A

Column: Table1.xlsx-Signaling_pathway-DEPTOR
Genes (6): ARRB1 FGGY CDK14 CACNG1 CCNG2 MMP11

Column: Table1.xlsx-Signaling_pathway-DST
Genes (6): CHRNA9 SPRR3 LFNG LDHA CACNG2 MMP10

Column: Table1.xlsx-Signaling_pathway-EHF
Genes (6): ATP6V1B1 GYS1 CACNG3 PRKCA TMEM158 CHST11

Column: Table1.xlsx-Signaling_pathway-ELF3
Genes (6): COL1A1 TNFAIP3 CACNG4 GAPDH DTX2 EDN1

Column: Table1.xlsx-Signaling_pathway-EMP1
Genes (6): CACNG5 ST3GAL6 UPK3B PRDM1 COL3A1 BHLHE40

Column: Table1.xlsx-Signaling_pathway-EPAS1
Genes (6): COL4A1 CACNG6 ANGPTL4 GALNT3 FBXW11 GAMT

Column: Table1.xlsx-Signaling_pathway-EPB41L4B
Genes (5): CACNG7 ETS1 COL4A2 PRODH JUN

Column: Table1.xlsx-Signaling_pathway-EPCAM
Genes (5): SERPINE1 CACNG8 MMP9 RYR1 COL5A1

Column: Table1.xlsx-Signaling_pathway-ERBB3
Genes (5): COL5A2 CASP3 LOX GPR19 WNT7A

Column: Table1.xlsx-Signaling_pathway-EREG
Genes (5): GCK COL6A3 CD14 SLC29A3 IGFBP3

Column: Table1.xlsx-Signaling_pathway-ERMP1
Genes (5): PPFIA4 SPP1 EDN2 CDC25B COL7A1

Column: Table1.xlsx-Signaling_pathway-ESRP1
Genes (5): MAFF CRLF1 CDC42 ETV1 GPRC5C

Column: Table1.xlsx-Signaling_pathway-FA2H
Genes (5): C5 CHP1 CLEC4A DDIT4 CYTH1

Column: Table1.xlsx-Signaling_pathway-FGFBP1
Genes (5): ZC2HC1C CHP2 CCND2 DAAM1 SLC2A3

Column: Table1.xlsx-Signaling_pathway-FOXA2
Genes (5): EDAR DACT1 CHUK IGFBP3 TSPAN7

Column: Table1.xlsx-Signaling_pathway-GDF15
Genes (5): KCNMB1 CRK NFIL3 DHRS2 ITGBL1

Column: Table1.xlsx-Signaling_pathway-GLDC
Genes (5): CRKL EMP1 FOS DIXDC1 TENT5C

Column: Table1.xlsx-Signaling_pathway-GPRC5C
Genes (5): DAXX RBPJ CDADC1 STAG3 DLC1

Column: Table1.xlsx-Signaling_pathway-GRTP1
Genes (5): HK1 DOCK4 KRT4 KIF5C DDIT3

Column: Table1.xlsx-Signaling_pathway-GSE1
Genes (5): TRIB2 DUSP1 SLC25A23 CITED2 DSE

Column: Table1.xlsx-Signaling_pathway-HOOK1
Genes (5): GALK1 GP1BA PCP4 DUSP14 ELK3

Column: Table1.xlsx-Signaling_pathway-HPGD
Genes (5): EML1 KMT2D WSB1 DUSP16 CFHR2

Column: Table1.xlsx-Signaling_pathway-HS3ST1
Genes (5): ABCG4 DUSP2 EPHB2 PYGM ALDH1A2

Column: Table1.xlsx-Signaling_pathway-IMPA2
Genes (5): ETS2 MYH7 STC1 NR0B2 DUSP3

Column: Table1.xlsx-Signaling_pathway-INHBB
Genes (5): BRDT DUSP4 FAM114A1 ALDH1A3 ZNF292

Column: Table1.xlsx-Signaling_pathway-JAG2
Genes (5): BTG1 PTGFR AMMECR1 FBN1 DUSP5

Column: Table1.xlsx-Signaling_pathway-KITLG
Genes (5): PLIN2 FERMT2 KCNN1 SATB1 DUSP6

Column: Table1.xlsx-Signaling_pathway-KRT15
Genes (5): DUSP7 GUCY1A1 SELENOP CSRP2 FHOD3

Column: Table1.xlsx-Signaling_pathway-KRT19
Genes (5): VLDLR IFI44L CSF2 DUSP8 FN1

Column: Table1.xlsx-Signaling_pathway-LAMA5
Genes (5): PROP1 DUSP9 JMJD6 FOXD1 APOD

Column: Table1.xlsx-Signaling_pathway-LCN2
Genes (5): EXT1 TOR1AIP2 ECSIT LGALS7 FSTL3

Column: Table1.xlsx-Signaling_pathway-LSR
Genes (5): CMKLR1 EGF F3 BMPR1B GADD45B

Column: Table1.xlsx-Signaling_pathway-LY6E
Genes (5): GAL TMEM176B PDK3 EGFR PDK2

Column: Table1.xlsx-Signaling_pathway-MANSC1
Genes (5): ELK1 GALNT10 ANKZF1 DCC ADGRA2

Column: Table1.xlsx-Signaling_pathway-MAP7
Genes (5): UGP2 ELK4 LAPTM5 GASK1B SNCB

Column: Table1.xlsx-Signaling_pathway-MBP
Genes (5): CD37 FAS GFPT2 COL2A1 ALDOB

Column: Table1.xlsx-Signaling_pathway-METTL7A
Genes (5): STC2 CAB39L GLIPR1 FASLG UGT2B17

Column: Table1.xlsx-Signaling_pathway-MITF
Genes (5): GNG11 NPY4R ERRFI1 CIDEA FGF1

Column: Table1.xlsx-Signaling_pathway-MMP7
Genes (5): GRB10 FGF10 ENO3 DLK2 ZNF639

Column: Table1.xlsx-Signaling_pathway-MPZL2
Genes (5): GREM1 WNT16 FGF11 PNRC1 IL1B

Column: Table1.xlsx-Signaling_pathway-MTUS1
Genes (5): HMGA2 GYPC FGF12 HMOX1 SLC6A14

Column: Table1.xlsx-Signaling_pathway-MUC1
Genes (5): PGF HMOX1 ITGB1BP2 FGF13 LY96

Column: Table1.xlsx-Signaling_pathway-MYO5C
Genes (5): SLC12A3 GAPDHS HRH1 FLT4 FGF14

Column: Table1.xlsx-Signaling_pathway-NR2F2
Genes (5): SPON1 HS3ST3A1 CHST2 FGF16 YBX2

Column: Table1.xlsx-Signaling_pathway-NUP210
Genes (5): TMEM45A HS3ST3B1 FGF17 CKM BMP2

Column: Table1.xlsx-Signaling_pathway-PDK4
Genes (5): HSF2BP BCAN FGF18 CPB1 PLEK2

Column: Table1.xlsx-Signaling_pathway-PEG10
Genes (5): FGF19 MAGIX ATF3 HTRA1 IGF2

Column: Table1.xlsx-Signaling_pathway-PKP2
Genes (5): ARHGDIG NR1H4 IGFBP5 FGF2 CAV1

Column: Table1.xlsx-Signaling_pathway-PLAAT3
Genes (5): AMPD3 CALML5 FGF20 SNAP25 IGFBP7

Column: Table1.xlsx-Signaling_pathway-PLAAT4
Genes (5): KRT1 GPC3 FGF21 ACE IL11

Column: Table1.xlsx-Signaling_pathway-PLS1
Genes (5): FGF22 MTHFR NDST1 INHBA PRRX1

Column: Table1.xlsx-Signaling_pathway-PPL
Genes (5): C3AR1 IRS2 ABCB11 INPP4B FGF23

Column: Table1.xlsx-Signaling_pathway-PPP1R9A
Genes (5): TRAF1 SAP30 ITGA5 FGF3 MYOT

Column: Table1.xlsx-Signaling_pathway-RAB25
Genes (5): ITGB3 GAA FGF4 CELSR2 TLR8

Column: Table1.xlsx-Signaling_pathway-RAB26
Genes (5): SDC4 KLK7 ID2 JAG1 FGF5

Column: Table1.xlsx-Signaling_pathway-RAB38
Genes (5): THNSL2 FGF6 JARID2 STBD1 TMEM100

Column: Table1.xlsx-Signaling_pathway-RBM47
Genes (5): IER3 CHRNG FGF7 PLAUR JUN

Column: Table1.xlsx-Signaling_pathway-S100P
Genes (5): FGF8 JUNB PKLR GADD45G NR4A2

Column: Table1.xlsx-Signaling_pathway-SCNN1A
Genes (5): CD40LG IGFBP1 FGF9 CBX8 KCNJ15

Column: Table1.xlsx-Signaling_pathway-SERPINB1
Genes (5): SCN1B FGFR1 KRT13 KCNMA1 PLAUR

Column: Table1.xlsx-Signaling_pathway-SLC16A7
Genes (5): GP2 KDELR3 FGFR2 CAVIN3 PTBP2

Column: Table1.xlsx-Signaling_pathway-SLC27A2
Genes (5): NAP1L2 CCN5 FGFR3 CD207 KLF7

Column: Table1.xlsx-Signaling_pathway-SLCO4A1
Genes (5): CCR8 LARGE1 AKAP12 FGFR4 LAMC2

Column: Table1.xlsx-Signaling_pathway-SLPI
Genes (5): NOCT PLAT LARP6 ZBTB16 FLNA

Column: Table1.xlsx-Signaling_pathway-SMPDL3B
Genes (5): PRKN S100A4 FLNB LBH SCG3

Column: Table1.xlsx-Signaling_pathway-SORD
Genes (5): FLNC ANO1 CPA2 LMCD1 RRAGD

Column: Table1.xlsx-Signaling_pathway-SOX2
Genes (5): IL36R MEFV ZFP36 LOX FOS

Column: Table1.xlsx-Signaling_pathway-SPRY1
Genes (5): LUM CCNA1 GADD45A EGFR CXCL10

Column: Table1.xlsx-Signaling_pathway-SQOR
Genes (5): GADD45B ATG10 EDN2 SLC38A3 MAF

Column: Table1.xlsx-Signaling_pathway-SULT1A1
Genes (5): GADD45G YRDC MAGED2 IDS KLK8

Column: Table1.xlsx-Signaling_pathway-SYBU
Genes (5): MAP1LC3B GNA12 CDKN1A HDAC9 CYP39A1

Column: Table1.xlsx-Signaling_pathway-SYNE2
Genes (5): GNG12 RORA PEG3 KCNQ2 MATN3

Column: Table1.xlsx-Signaling_pathway-TBC1D8
Genes (5): GRB2 SEMA3B DUSP1 MBOAT2 SLC30A3

Column: Table1.xlsx-Signaling_pathway-TFAP2A
Genes (5): CHST2 MIF TNNT2 MFAP2 HRAS

Column: Table1.xlsx-Signaling_pathway-TJP2
Genes (5): MICAL2 PPP1R3C HSPA1A LIF ITIH3

Column: Table1.xlsx-Signaling_pathway-TMEM30B
Genes (5): MMP1 CFB HSPA1B DPYSL4 EGF

Column: Table1.xlsx-Signaling_pathway-TNFAIP2
Genes (5): MMP10 KDELR3 BTC MSH5 HSPA1L

Column: Table1.xlsx-Signaling_pathway-TPD52L1
Genes (5): PPP1R15A DTNA HSPA2 TEX15 MMP2

Column: Table1.xlsx-Signaling_pathway-TSPAN1
Genes (5): MMP9 PTPRR ADORA2B CLPS HSPA6

Column: Table1.xlsx-Signaling_pathway-VAV3
Genes (5): ENTPD7 HSPA8 MN1 HS3ST1 CCL20

Column: Table1.xlsx-Signaling_pathway-Unnamed_109
Genes (5): CLSTN3 CAVIN1 ARG1 HSPB1 MRC2

Column: Table1.xlsx-Signaling_pathway-Unnamed_110
Genes (5): RETN NR3C1 IKBKB CYP11B2 MYL9

Column: Table1.xlsx-Signaling_pathway-Unnamed_111
Genes (5): CLDN16 KLF6 MYO10 KLF4 IKBKG

Column: Table1.xlsx-Signaling_pathway-Unnamed_112
Genes (5): IL1A NCF2 MMD HSD11B2 GPC4

Column: Table1.xlsx-Signaling_pathway-Unnamed_113
Genes (5): IL1B NEDD9 COQ8A CCN1 PDCD1LG2

Column: Table1.xlsx-Signaling_pathway-Unnamed_114
Genes (5): NKX3-1 IL1R1 TNFAIP3 HNF1A H2BC3

Column: Table1.xlsx-Signaling_pathway-Unnamed_115
Genes (5): IL1R2 FGF22 NREP HOXD11 CA12

Column: Table1.xlsx-Signaling_pathway-Unnamed_116
Genes (5): TRIB1 TFCP2L1 JMJD7-PLA2G4B NRIP3 HEXA

Column: Table1.xlsx-Signaling_pathway-Unnamed_117
Genes (5): OXT JUN F2RL1 BGN NT5E

Column: Table1.xlsx-Signaling_pathway-Unnamed_118
Genes (5): NUAK1 KCND1 ANXA10 PPP1R15A JUND

Column: Table1.xlsx-Signaling_pathway-Unnamed_119
Genes (5): PGM2 PALLD KRAS MACROH2A2 TSPAN13

Column: Table1.xlsx-Signaling_pathway-Unnamed_120
Genes (5): LAMTOR3 MTMR10 PDGFA PIM1 NRIP2

Column: Table1.xlsx-Signaling_pathway-Unnamed_121
Genes (5): RGS11 MAP2K1 PDGFC PRDX5 CFH

Column: Table1.xlsx-Signaling_pathway-Unnamed_122
Genes (5): NAGK PDLIM7 LAT2 CPEB3 MAP2K2

Column: Table1.xlsx-Signaling_pathway-Unnamed_123
Genes (5): CDKN1B ERO1A TG MAP2K3 PEA15

Column: Table1.xlsx-Signaling_pathway-Unnamed_124
Genes (5): PTPRJ RELN MAP2K4 PID1 BRS3

Column: Table1.xlsx-Signaling_pathway-Unnamed_125
Genes (5): KCNN4 NUDT11 MAP2K5 PIK3CD TKTL1

Column: Table1.xlsx-Signaling_pathway-Unnamed_126
Genes (5): TMEM176A MAP2K6 FSHB MT1E PLAUR

Column: Table1.xlsx-Signaling_pathway-Unnamed_127
Genes (5): PLEK2 IDUA ATP7A MAP2K7 MAP4K1

Column: Table1.xlsx-Signaling_pathway-Unnamed_128
Genes (5): TNNI3 PTGS2 MT2A PMEPA1 MAP3K1

Column: Table1.xlsx-Signaling_pathway-Unnamed_129
Genes (5): SDC3 MAP3K11 IL33 GTF3C5 PODXL

Column: Table1.xlsx-Signaling_pathway-Unnamed_130
Genes (5): MAP3K12 TIPARP MAFB POSTN TFF2

Column: Table1.xlsx-Signaling_pathway-Unnamed_131
Genes (5): PKP1 LCP1 SSTR4 PRR5L MAP3K13

Column: Table1.xlsx-Signaling_pathway-Unnamed_132
Genes (5): ANXA2 COPZ2 NGF PSMD2 MAP3K14

Column: Table1.xlsx-Signaling_pathway-Unnamed_133
Genes (5): CA2 PGAM2 PDCD1 PTHLH MAP3K2

Column: Table1.xlsx-Signaling_pathway-Unnamed_134
Genes (5): SERPINA3 MAP3K20 DDIT3 SLC16A7 PTPN21

Column: Table1.xlsx-Signaling_pathway-Unnamed_135
Genes (5): RGS16 MAP3K3 PTPRK KCNE2 PRKCA

Column: Table1.xlsx-Signaling_pathway-Unnamed_136
Genes (5): PXDC1 SLC37A4 MFSD6 CTSS MAP3K4

Column: Table1.xlsx-Signaling_pathway-Unnamed_137
Genes (5): CXCR4 RALA KLHDC8A USP12 MAP3K5

Column: Table1.xlsx-Signaling_pathway-Unnamed_138
Genes (5): CPE EFNA3 RFTN1 CNTFR MAP3K6

Column: Table1.xlsx-Signaling_pathway-Unnamed_139
Genes (5): IL5 RGS4 MAP3K7 SPARCL1 CP

Column: Table1.xlsx-Signaling_pathway-Unnamed_140
Genes (5): RUNX2 NPHS1 ABCB1 KLF7 MAP3K8

Column: Table1.xlsx-Signaling_pathway-Unnamed_141
Genes (5): MAP4K1 USH1C CCN2 SACS SCGB1A1

Column: Table1.xlsx-Signaling_pathway-Unnamed_142
Genes (5): CCDC106 MAP4K2 CHST3 SCG2 CSF2RA

Column: Table1.xlsx-Signaling_pathway-Unnamed_143
Genes (5): MAP4K3 BTBD3 PAX3 TPD52 SCG5

Column: Table1.xlsx-Signaling_pathway-Unnamed_144
Genes (5): MAP4K4 SEMA3C IL2RG VPREB1 LXN

Column: Table1.xlsx-Signaling_pathway-Unnamed_145
Genes (5): TSHB MAPK1 SERPINE1 B4GALNT2 DNMBP

Column: Table1.xlsx-Signaling_pathway-Unnamed_146
Genes (5): MAPK10 CACNA1F SERPINE2 IL10RA PPARGC1A

Column: Table1.xlsx-Signaling_pathway-Unnamed_147
Genes (5): EREG MAPK11 SIK1 BCL2 AKR1B10

Column: Table1.xlsx-Signaling_pathway-Unnamed_148
Genes (5): PRELID3B SKIL GCNT2 P2RX6 MAPK12

Column: Table1.xlsx-Signaling_pathway-Unnamed_149
Genes (5): HAS1 KRT15 MAPK13 SLC22A4 EPHB2

Column: Table1.xlsx-Signaling_pathway-Unnamed_150
Genes (5): MAPK14 FBXO4 PAX4 KLHL24 SLC26A2

Column: Table1.xlsx-Signaling_pathway-Unnamed_151
Genes (5): BTG2 SCARB1 CROT SLCO2A1 MAPK3

Column: Table1.xlsx-Signaling_pathway-Unnamed_152
Genes (5): SLN MAPK7 SLC25A1 GPR3 MPZL2

Column: Table1.xlsx-Signaling_pathway-Unnamed_153
Genes (5): SDC2 SMAD7 MAPK8 ANKH GRID2

Column: Table1.xlsx-Signaling_pathway-Unnamed_154
Genes (5): SMURF2 TCL1A MAPK8IP1 CASP6 CBR4

Column: Table1.xlsx-Signaling_pathway-Unnamed_155
Genes (5): MAPK8IP2 PLAG1 SNAI2 VHL DOCK2

Column: Table1.xlsx-Signaling_pathway-Unnamed_156
Genes (5): FOXO3 MAPK8IP3 SPARC GPRC5B PKP1

Column: Table1.xlsx-Signaling_pathway-Unnamed_157
Genes (5): IRS4 PDGFB RABGAP1L SPDL1 MAPK9

Column: Table1.xlsx-Signaling_pathway-Unnamed_158
Genes (5): IL12B B3GALT6 MAPKAPK2 SPHK1 MALL

Column: Table1.xlsx-Signaling_pathway-Unnamed_159
Genes (5): STRN EPHA5 SLC2A5 MAPKAPK3 SPOCK1

Column: Table1.xlsx-Signaling_pathway-Unnamed_161
Genes (5): SRRD PIGR EFNA1 MAPT SNN

Column: Table1.xlsx-Signaling_pathway-Unnamed_162
Genes (5): VWA5A MAX GLRX STC1 CACNG1

Column: Table1.xlsx-Signaling_pathway-Unnamed_163
Genes (5): TAGLN SPHK2 MECOM PSMB8 ACKR3

Column: Table1.xlsx-Signaling_pathway-Unnamed_164
Genes (5): F13A1 MEF2C PAM IGFBP2 TAGLN2

Column: Table1.xlsx-Signaling_pathway-Unnamed_165
Genes (5): NRP1 MKNK1 CAPN9 TBX3 TGFBI

Column: Table1.xlsx-Signaling_pathway-Unnamed_166
Genes (5): DCN TCF7L1 TCF4 SOX9 MKNK2

Column: Table1.xlsx-Signaling_pathway-Unnamed_167
Genes (5): JUP TGFB2 MOS SIAH2 TFPI2

Column: Table1.xlsx-Signaling_pathway-Unnamed_168
Genes (5): ADGRL4 SMPX MRAS TGFB1 PLAC8

Column: Table1.xlsx-Signaling_pathway-Unnamed_169
Genes (5): ZNF277 LYPD3 FBP1 MYC TGFB1I1

Column: Table1.xlsx-Signaling_pathway-Unnamed_170
Genes (5): PNMT NF1 EPB41L3 TGFBI TPST2

Column: Table1.xlsx-Signaling_pathway-Unnamed_171
Genes (5): TGM2 PCSK1N SYNPO NFATC2 PHKG1

Column: Table1.xlsx-Signaling_pathway-Unnamed_172
Genes (5): MYH9 THBS1 NFATC4 MX1 FUCA1

Column: Table1.xlsx-Signaling_pathway-Unnamed_173
Genes (5): NFKB1 IFNG PLVAP CDKN1C TIMP2

Column: Table1.xlsx-Signaling_pathway-Unnamed_174
Genes (5): NR6A1 TMCC1 GRHPR ADAM17 NFKB2

Column: Table1.xlsx-Signaling_pathway-Unnamed_175
Genes (5): NGF TNFAIP6 AVL9 ACTC1 PCK1

Column: Table1.xlsx-Signaling_pathway-Unnamed_176
Genes (5): TNS1 INHA NLK ADAMDEC1 RSAD2

Column: Table1.xlsx-Signaling_pathway-Unnamed_177
Genes (5): HSPA5 NR4A1 HKDC1 ADRA2C TP53I3

Column: Table1.xlsx-Signaling_pathway-Unnamed_178
Genes (5): NRAS TPM1 MAP7 NDST2 BARD1

Column: Table1.xlsx-Signaling_pathway-Unnamed_179
Genes (5): TPM4 NEDD4L NTF3 HTR1B IL7R

Column: Table1.xlsx-Signaling_pathway-Unnamed_180
Genes (5): TPBG TPST1 FGF16 NTF4 RBM4

Column: Table1.xlsx-Signaling_pathway-Unnamed_181
Genes (5): BPGM XPNPEP1 NTRK1 TPST2 TENM2

Column: Table1.xlsx-Signaling_pathway-Unnamed_182
Genes (5): CDKAL1 TUBA1A NTRK2 IL6 ENG

Column: Table1.xlsx-Signaling_pathway-Unnamed_183
Genes (5): SHOX2 GFPT2 PAK1 TUBA4A SLC6A6

Column: Table1.xlsx-Signaling_pathway-Unnamed_184
Genes (5): TUFT1 PAK2 MAP3K1 PLAU SGK1

Column: Table1.xlsx-Signaling_pathway-Unnamed_185
Genes (5): GNG11 PDGFA LDHC RIBC2 VCAN

Column: Table1.xlsx-Signaling_pathway-Unnamed_186
Genes (5): PDGFB PTCD2 AKAP12 VEGFC SKIL

Column: Table1.xlsx-Signaling_pathway-Unnamed_187
Genes (5): TES NGB PDGFRA VGLL3 MAP3K1

Column: Table1.xlsx-Signaling_pathway-Unnamed_188
Genes (5): ASB7 VIM CBL PDGFRB KIF5A

Column: Table1.xlsx-Signaling_pathway-Unnamed_189
Genes (5): CXCR4 LALBA PLA2G10 MYO15A WNT5A

Column: Table1.xlsx-Signaling_pathway-Unnamed_190
Genes (5): PLA2G12A NIN WNT5B COL5A1 SLC5A5

Column: Table1.xlsx-Signaling_pathway-Unnamed_191
Genes (5): GPC1 PLA2G12B IKZF1 KRT5 XYLT1

Column: Table1.xlsx-Signaling_pathway-Unnamed_192
Genes (5): HDLBP ZNF112 WDR33 PLA2G1B ZNF365

Column: Table1.xlsx-immune-CD83
Genes (27): KLRC1 CMA1 GPR146 DDX4 IL12RB2 CCL17 PMCH CD40 CD8A BTLA BACH2 B2M VSIR CLEC4C IFNG PRF1 CD1A IDO1 CD4 CCL16 CD2 PDCD1 CCL5 EVI2B HLA-E ITM2C CXCL10

Column: Table1.xlsx-immune-LAMP3
Genes (25): IFIT1 HSD17B11 CXCL13 GZMA TBX21 CD19 CXCR3 CD68 TMPRSS6 PLAT MS4A2 BANK1 CD274 LAG3 CD38 VSIR CD226 KLRF1 CCL22 HLA-A TPO SELP CD58 CD1E LAIR2

Column: Table1.xlsx-immune-CCL1
Genes (22): HLA-C IFIT2 KDM6B CTSC CD70 CLEC5A AHR BLK CXCR5 SMAD2 LGALS9 CD27 CD160 TAP1 CD8B CTLA4 CCND1 CD209 TPSAB1 THEMIS2 GZMB TGFBR2

Column: Table1.xlsx-immune-Unnamed_5
Genes (18): PDCD1LG2 IL3RA TNFRSF9 BTLA MEGF9 LAPTM4B CXCL10 CXCL2 IFIT3 CXCR6 STAT4 GLYR1 ICOSLG CCL13 CYBB LGMN CD244 CD28

Column: Table1.xlsx-immune-Unnamed_6
Genes (16): CD38 IRF7 NECTIN3 MNDA SLAMF1 HLA-DQB1 CD40LG CXCL13 CD79A CD274 CCL14 TFRC FUCA1 ICOS PLAUR GATA3

Column: Table1.xlsx-immune-Unnamed_7
Genes (17): GPNMB IL26 ISG20 IL12RB2 F5 HLA-DQB2 TNFSF14 CD79B TGFBR3 IRF8 CXCL9 CTLA4 RNF145 NLRP12 AIM2 ICOS CD80

Column: Table1.xlsx-immune-Unnamed_8
Genes (16): TNFSF15 HAVCR2 HLA-DQA2 NETO2 PADI4 FCRL1 TIGIT GNLY LTA LILRA4 MMP7 HS3ST2 MX1 PDCD1LG2 IL11RA SLAMF1

Column: Table1.xlsx-immune-Unnamed_9
Genes (16): SELL PHEX HLA-DQA1 LAG3 ADAT2 CSF2 MX2 CCL11 TNFRSF18 KLRD1 LGMN GZMB ICAM1 TNFSF18 FCRL3 TIGIT

Column: Table1.xlsx-immune-Unnamed_10
Genes (15): TNFRSF25 PLD4 CHST2 RSAD2 MX2 IL4I1 IFNG HVCN1 CD70 HLA-A IRF4 TNFSF4 TRANK1 LAIR1 MMP9

Column: Table1.xlsx-immune-Unnamed_11
Genes (14): CXCL9 PRKCQ IL12A TNFSF9 TNFSF10 PTCRA HLA-DMA RALGPS2 TNFSF8 TIGIT IL33 TNFRSF4 CTLA4 TM4SF19

Column: Table1.xlsx-immune-Unnamed_12
Genes (9): HLA-DOB IL12B ANXA1 TNFRSF8 NFE2L3 TNFSF9 ICOSLG FCRL5 CXCL12

Column: Table1.xlsx-immune-Unnamed_13
Genes (8): TNFRSF9 TLR2 SIRPG CXCL10 KIR3DL1 HLA-DRB1 IRF1 LIMA1

Column: Table1.xlsx-immune-Unnamed_14
Genes (8): HFE CD86 TNFSF14 LPXN BMPER PLA2G2D IL1R2 PRF1

Column: Table1.xlsx-immune-Unnamed_15
Genes (7): ITGA2 BMP8A STAT1 HLA-B IL2RG ICOS PDCD1

Column: Table1.xlsx-immune-Unnamed_16
Genes (7): CXCL11 CCL5 LAIR1 TBX21 MX1 HLA-DRB5 HSDL2

Column: Table1.xlsx-immune-Unnamed_17
Genes (6): LCK HLA-DOA HTATIP2 IL21R TNFRSF8 HMOX1

Column: Table1.xlsx-immune-Unnamed_18
Genes (6): TNFSF15 FKBP1A CD276 HLA-DPB1 IL17B TRAF3IP3

Column: Table1.xlsx-immune-Unnamed_19
Genes (6): TIRAP HLA-DRA TNFRSF9 CD86 TNFRSF14 TIGIT

Column: Table1.xlsx-immune-Unnamed_20
Genes (5): CCR8 IDO2 MAL IL33 ILF2

Column: Table1.xlsx-immune-Unnamed_21
Genes (5): LTA CX3CR1 CD276 LILRB1 PTGES

Column: Table1.xlsx-immune-Unnamed_22
Genes (6): CD40 DOK2 SLC35F2 HLA-F CCR8 TNFRSF12A

Column: Table1.xlsx-immune-Unnamed_23
Genes (6): TNFRSF4 SCARB1 TNFSF12 HLA-G CD6 IL21R

Column: Table1.xlsx-immune-Unnamed_24
Genes (6): AHCYL1 CD14 CSF3 PAG1 HLA-DMB TNFSF14

Column: Table1.xlsx-immune-Unnamed_25
Genes (6): HHLA2 SOCS2 LAX1 HLA-DPA1 TNFSF4 BLNK

Column: Table1.xlsx-immune-Unnamed_26
Genes (5): CD244 IFIT3 PLEK ETV7 BMP3

Column: Table1.xlsx-immune-Unnamed_27
Genes (5): CD274 CX3CL1 PIK3CD RETNLB BCL2L1

Column: Table1.xlsx-immune-Unnamed_28
Genes (5): HAVCR2 BMP5 SLAMF1 RRAGB IFIT2

Column: Table1.xlsx-immune-Unnamed_29
Genes (5): ACSL4 CD27 XCL1 CXCR2 ISG15

Column: Table1.xlsx-immune-Unnamed_30
Genes (5): OAS2 BTLA CHRNA6 GPR171 TNFRSF10D

Column: Table1.xlsx-immune-Unnamed_31
Genes (5): BATF BMP2 XCL2 LGALS9 REL

Column: Table1.xlsx-immune-Unnamed_32
Genes (5): OAS3 TBX21 TMIGD2 LAX1 CXCL14

Column: Table1.xlsx-immune-Unnamed_33
Genes (5): CD2 ADPRH CD28 CCL28 CD44

Column: Table1.xlsx-immune-Unnamed_34
Genes (5): CXCL3 TNFRSF4 PPARG CD48 CD53

Column: Table1.xlsx-immune-Unnamed_35
Genes (5): TNFRSF25 BST2 BMP6 ANKRD10 KLHL6

Column: Table1.xlsx-immune-Unnamed_36
Genes (5): CCL21 CD274 OAS1 SLAMF6 CD40LG

Column: Table1.xlsx-immune-Unnamed_37
Genes (5): CXCL9 CASP1 CD40 ADORA2A NOX1

Column: Table1.xlsx-immune-Unnamed_38
Genes (5): SIT1 CCL23 VTCN1 LY75 PLA2G2A

Column: Table1.xlsx-immune-Unnamed_39
Genes (5): CD160 IFIT1 TNFRSF4 IL6 NPTN

Column: Table1.xlsx-immune-Unnamed_40
Genes (5): SSTR3 IFITM3 TNFRSF18 CD44 CD79A

Column: Table1.xlsx-immune-Unnamed_41
Genes (5): GRSF1 TNFSF18 IL17RD CD247 IL1RN

Column: Table2.xlsx-FRGs-gene
Genes (57): SLC2A12 SLC7A11 IFNG CDKN1A TFAP2A NR5A2 MMP13 SCD VEGFA AKR1C2 PRKAA2 CGAS TRIB3 TSC22D3 DRD5 TFRC TXNIP DUSP1 SLC1A5 NOX4 ATP6V1G2 STMN1 KRAS CAV1 PLIN4 ALOXE3 FANCD2 MYB GDF15 CDKN2A CDO1 AKR1C3 ARRDC3 SLC2A1 AURKA ZFP69B RRM2 SUV39H1 HAMP BID JUN CYP4F8 ZFP36 NOX1 CDCA3 FADS2 ANGPTL7 NCF2 HBA1 HELLS NGB MIOX CTSB PSAT1 MT1G AKR1C1 FNDC5

Column: Table2.xlsx-Hypoxia_DEGs-gene
Genes (26): BGN EFNA3 PYGM PGF SERPINE1 STC2 MT1E FBP1 B4GALNT2 CCN5 CITED2 EDN2 HOXB9 SRPX PPP1R3C SLC2A1 EFNA1 STC1 DUSP1 COL5A1 P4HA1 IGFBP3 IGFBP1 HK2 ZFP36 LOX
